Paper: PMC11065019 (part 1 of 2)
Source: Rummagene, which extracts columns of genes from supplementary tables. Genes are given as human symbols even where the study used another organism, and not in the table's order.

Column: media-4.xlsx-Up-regulated-768_common_elements_in_BP_MD_and_SZ
Genes (765): ABCA6, ABCA9, ABHD1, ABHD17A, ABHD4, ABL1, ACADL, ACE, ACOX2, ACSS1, ACTA2, ADAM33, ADAMTS10, ADAMTS13, ADAMTSL2, ADAP2, ADCY6, ADGRA2, ADGRV1, ADHFE1, ADORA2A, ADORA2B, ADPRH, ADRA2C, AFAP1L1, AGRN, AGTRAP, AIFM2, AKNA, AKR1C3, AKT2, ALDH1L1, ALDH1L2, ALPL, ANAPC16, ANKRD13A, ANKRD35, ANKRD37, ANO8, AP4M1, APOC1, APOC2, ARAP1, ARHGAP45, ARHGAP9, ARHGEF1, ARRDC1, ASCC2, ASIC4, ATG16L2, ATP23, ATP2A3, ATP2C2, AVIL, AXIN1, B3GNT7, B4GALT2, BAMBI, BBOX1, BBS2, BCL9L, BEST3, BHMT2, BLM, BMP1, BOP1, BRCA1, BTN2A2, BTN3A1, C1QL1, C1QL2, CACNG4, CACTIN, CADM4, CAPN10, CAPN15, CARD9, CARMIL3, CARS2, CAVIN3, CBS, CC2D2A, CCDC28B, CCDC8, CCM2L, CCNJL, CCS, CD34, CD40, CD8B2, CDC14B, CDO1, CENPQ, CGN, CHAD, CHDH, CHKA, CHMP6, CHRNA2, CHRNA4, CHRNB1, CHST14, CHST6, CIDEB, CIITA, CKMT2, CLCN2, CLEC3B, CLTCL1, CMYA5, CNOT6, CNTFR, COL14A1, COL18A1, COL1A2, COL20A1, COL27A1, COL3A1, COL4A3, COL4A4, COL5A1, COL5A3, COL9A1, COMT, CORO1B, CORO7, CPLANE2, CPT1A, CREB3L4, CRIP1, CROCC, CSKMT, CSPG4, CSTB, CTDSP2, CTNNB1, CYP11A1, CYP4F11, CYTH3, DAG1, DDIT4, DDR1, DDX11, DDX23, DHCR7, DHRS4, DHX34, DISC1, DLEC1, DLL1, DMPK, DNAH12, DNAI1, DNASE1, DNMT1, DNPEP, DPYSL3, DSCAM, DTYMK, DUSP9, DUT, DVL1, DVL2, DYNLRB2, DYNLT1, DZIP1, EBF4, ECH1, ECHDC2, ECI2, EDC3, EEF1AKMT3, EEF2, EEF2KMT, EHD2, EHMT1, EIF2D, EIF3B, EIF3C, EIF3CL, EIF3F, EIF3G, EIF3I, EIF3L, ELN, EMID1, EMILIN1, EMILIN3, ENTPD2, EPHX1, EPHX2, ERBB2, ETHE1, EVI5L, EXOSC10, EXOSC4, EXOSC7, EXOSC8, EYA2, EYA3, FAH, FAM111A, FANCC, FAU, FBF1, FBH1, FBLIM1, FBLN1, FBLN2, FERMT1, FGD3, FGF11, FGFRL1, FKBP10, FKBP14, FLNA, FMOD, FOXC1, FOXJ1, FOXQ1, FSTL1, FTCD, FUOM, FUZ, FZD2, FZD9, GAL3ST1, GAL3ST4, GALK1, GALNT10, GALT, GAS2L1, GAS6, GATD1, GBP1, GBP3, GCDH, GDF9, GINS2, GJA4, GJB2, GLDC, GLI2, GLIS2, GNA11, GNA12, GNA14, GNG7, GOLGA8O, GPER1, GPIHBP1, GPR17, GPT2, GRIN2C, GRIN2D, GSDMB, GSDMD, GSTK1, GSTM2, GSTP1, GTF2H2, GYS1, H1-2, H6PD, HAP1, HBA2, HBB, HCK, HDAC1, HDAC10, HDAC5, HDAC6, HELZ2, HEMK1, HEPH, HES4, HES5, HES6, HEYL, HGF, HGS, HIBCH, HIC1, HIP1R, HMBOX1, HMGCL, HMGN1, HMGN2, HOGA1, HRC, HSD17B1, HSD17B10, HSPB7, HSPG2, HVCN1, HYAL1, ICE2, IDH1, IDH2, IFI35, IFITM1, IFNAR2, IFT140, IFT20, IL17D, IL17RC, ILK, IMPA2, IMPDH1, IMPDH2, INAVA, ING4, INHBB, INPPL1, ITGA7, ITGB5, ITIH4, ITPR2, KANK3, KCNE3, KCNE4, KDM5D, KEAP1, KHNYN, KIAA1614, KIF26A, KIF5A, KIFC3, KIRREL1, KLC4, KLF15, KLHL25, KLKB1, KYAT1, LAMA1, LAMA3, LAMC3, LARS2, LAS1L, LCAT, LCN12, LDLRAP1, LEF1, LFNG, LGI4, LIMD1, LMOD1, LOXL3, LPIN3, LPL, LRIG3, LRP4, LRP5, LTBP3, LYAR, LYPD1, MACROD1, MAP3K10, MAP4K2, MAPK12, MAPKAP1, MASP1, MAVS, MBD3, MCCC1, MDFI, MDK, MED12, MED16, MED30, MEGF11, METRN, METTL3, MFNG, MGLL, MGST1, MICAL1, MICALL1, MIER2, MIF4GD, MKS1, MLLT6, MMP15, MMP17, MOV10, MPST, MRNIP, MRPL41, MRPL52, MRPL53, MRPS31, MSI1, MT3, MTA1, MUS81, MUTYH, MVB12A, MXRA8, MYBPC1, MYH11, MYH15, MYL3, MYL9, MYOF, NACC2, NADSYN1, NAIP, NBEAL2, NCF4, NEB, NEK6, NEU4, NEURL1B, NEXN, NFATC1, NFATC4, NFRKB, NGB, NHP2, NID1, NINL, NKD1, NKX2-2, NKX6-2, NLRC5, NLRX1, NME3, NME4, NOTCH1, NOTCH3, NPHP4, NPL, NQO1, NR1D1, NR1H2, NT5C, NTHL1, NTNG2, NUBP1, NUBP2, NYNRIN, OGFOD2, OGG1, OLFML2A, OPHN1, OXTR, P3H3, PACS2, PALLD, PALM, PAPLN, PARD3, PARP10, PARP16, PAX8, PC, PCDH15, PCK2, PCOLCE, PDE9A, PDGFRA, PDGFRB, PDLIM2, PDPR, PEAR1, PECR, PEMT, PEX6, PFKFB4, PGAP6, PGF, PGLS, PHACTR4, PHF19, PHF21A, PHLDB1, PHYKPL, PIEZO1, PIK3IP1, PIPOX, PIR, PKD2, PLA2G5, PLAAT4, PLCB3, PLCD1, PLCD3, PLCD4, PLCE1, PLCG1, PLCH2, PLD2, PLEKHA4, PLEKHA7, PLEKHG4, PLEKHH2, PLGLB2, PLIN3, PLIN5, PLK1, PLN, PLOD1, PLXDC1, PLXNA3, PLXNB1, PLXNB2, PLXND1, PODN, POLD1, POLD2, POLM, POLN, POLR2G, POP5, PPCDC, PPP1R1B, PPP2R3B, PPP2R5A, PRCD, PRDM11, PRDM16, PRKX, PRODH, PSENEN, PSMB8, PSMB9, PSTPIP1, PTDSS2, PTGDR2, PTH1R, PTPN23, PWP2, PXDN, PYCR1, QRICH2, RAB11FIP3, RAB32, RAB34, RACK1, RAD52, RADIL, RAPGEF4, RARG, RASL10B, RBCK1, RBM38, RCC1, RCC1L, RECQL4, RECQL5, REPIN1, REXO4, RFXANK, RGCC, RGL2, RGL3, RGR, RHPN2, RIDA, RINL, RNASEH2C, RNASET2, RNF135, RNF43, RNPC3, ROM1, RPL10, RPL18, RPL18A, RPL29, RPL31, RPL34, RPL36, RPL39, RPL7A, RPLP0, RPS14, RPS19, RPS2, RPS21, RPS27L, RPS28, RPS3, RPS5, RPS7, RPS8, RPSA, RPSA2, RRAS, RXRA, RYR1, S100A4, SACK1H, SAP30, SBK1, SCAP, SCARA3, SCARB1, SCRIB, SDF4, SELENON, SEMA4B, SERPINA1, SFRP4, SGPL1, SH2B2, SHANK1, SHARPIN, SIGIRR, SIRT2, SIX5, SLC12A7, SLC12A9, SLC19A1, SLC1A3, SLC22A3, SLC25A1, SLC25A29, SLC25A41, SLC26A6, SLC29A2, SLC29A4, SLC2A10, SLC35H1, SLC38A10, SLC38A3, SLC43A3, SLC44A3, SLC5A6, SLC6A12, SLC6A13, SLFN11, SMAD6, SMAD7, SMARCA4, SMARCB1, SMARCC1, SMARCC2, SMARCD2, SMO, SMOC1, SMTN, SNCAIP, SNF8, SNORC, SNRNP200, SNX33, SORBS3, SOX11, SOX4, SPI1, SSC4D, ST6GALNAC4, STAB1, STK11, STK32A, STK36, STK38, STMP1, STON2, STXBP4, SUFU, SUSD2, SWI5, SYDE1, SYPL2, SYT15, SYTL1, SYTL4, TACC3, TAF1, TAF1C, TAF4, TAGLN, TAL1, TARBP2, TBC1D16, TBC1D2, TBC1D26, TBC1D2B, TBL3, TBX18, TBX2, TBX3, TCAP, TCF3, TCFL5, TCIRG1, TEAD3, TEFM, TELO2, TET1, TGFB1I1, THSD1, THSD7B, TIMELESS, TIMP4, TLR5, TMBIM1, TMC8, TMEM100, TMEM132A, TMEM176A, TMEM204, TMEM216, TMEM43, TNFRSF14, TNFRSF19, TNFRSF25, TNS2, TP53, TP53I13, TPCN1, TPD52L1, TPGS1, TRAF1, TRAF2, TRAF3, TRAF4, TRIM25, TRIM56, TRMT1, TRPM4, TSPO, TSPOAP1, TST, TTLL4, TTYH1, TUBB2B, TUBGCP6, TXNRD2, TXNRD3, TYK2, TYMP, UCK1, UCP2, UHRF1, UPF1, USP3, VAMP8, VARS2, VCL, VIM, VPS28, VPS37C, VPS37D, VSIG4, WAS, WDR81, WIPI1, WIZ, WNT7B, WRAP73, WSCD1, WTIP, XRCC3, ZBED1, ZBTB7B, ZC3H4, ZDHHC8, ZFYVE19, ZIC1, ZMAT5, ZNF205, ZNF618

Column: media-4.xlsx-Up-regulated-871_common_elements_in_BP_and_MD
Genes (868): AADAT, AAMDC, AATF, ABAT, ABCC4, ABCD2, ABHD14B, ABHD3, ABRAXAS1, ABTB2, ACAA2, ACADS, ACAT1, ACBD7, ACCS, ACO2, ACSBG1, ACSF2, ACSM5, ACSS3, ACTMAP, ACTN4, ACVRL1, ACY3, ADAM15, ADCY2, ADCYAP1R1, ADGRB1, ADGRD1, ADGRG1, ADORA3, ADRA1A, ADRB2, AFAP1L2, AGT, AHCYL1, AHNAK, AIF1, AIF1L, AIFM3, AK4, AK9, AKR7A3, ALDH1A1, ALDH2, ALDH4A1, ALDH6A1, ALDH7A1, ALDH9A1, ALDOC, ALS2CL, AMOT, AMZ1, ANKRD9, ANO1, ANO6, ANP32B, ANTXR1, ANXA4, ANXA5, APCDD1, APH1A, APLN, APOD, APOE, APOL6, APOLD1, AQP5, AR, ARHGAP11A, ARHGAP19, ARHGAP24, ARHGAP31, ARHGAP35, ARHGAP42, ARHGEF15, ARHGEF37, ARHGEF40, ARHGEF6, ARNT, ARPC1B, ARRDC4, ARSF, ARSL, ASAP3, ASCL1, ASPDH, ASRGL1, ATF7, ATIC, ATP1A2, ATP1B2, AXIN2, AXL, BAALC, BARD1, BCAM, BCAN, BCAR3, BCHE, BCKDHA, BCKDHB, BCL2, BCOR, BCORL1, BDH2, BGN, BIN2, BLNK, BMP6, BMP7, BOK, BSG, BST2, BTBD17, C1QTNF1, C1QTNF3, C1QTNF7, C2, CA12, CACNG7, CALCOCO2, CALD1, CAPG, CAPN2, CARD11, CARD8, CARMIL1, CASC3, CASP10, CASP7, CASQ2, CASTOR1, CAVIN1, CBARP, CBLN3, CCDC22, CCDC50, CCDC85C, CCNG1, CD151, CD248, CD2AP, CD4, CDC42EP1, CDC42EP4, CDH20, CDH24, CDH5, CDK2AP1, CDK2AP2, CDKN2B, CENPB, CERS1, CES1, CETN3, CFLAR, CGNL1, CHADL, CHMP1A, CHMP2A, CHMP4A, CHPT1, CHRDL1, CHST11, CHST7, CLCN5, CLDN10, CLN3, CMKLR1, CMTM3, CMTM7, CNN2, CNN3, CNPY3, COL6A2, COPZ2, CPS1, CRAT, CRB1, CRH, CRTAP, CSF1R, CSF2RA, CSF3R, CSK, CSPG5, CSRP1, CTDSP1, CTF1, CTNNA1, CTSH, CUX1, CXCL16, CYB5R3, CYBA, CYBRD1, CYREN, CYSLTR2, CYTH1, DAAM2, DACT2, DAP, DAPK2, DCHS1, DCLRE1C, DCN, DDAH2, DDO, DDR2, DECR1, DEGS2, DENND1C, DENND2A, DERL3, DGLUCY, DHTKD1, DIAPH3, DIO2, DISP1, DISP3, DKK2, DLK2, DMAC2L, DNASE2, DNMT3B, DOCK6, DOCK7, DSCC1, DSE, DTNA, DTX2, DUSP15, ECE1, ECI1, ECM2, EDN1, EEF1A1, EEF1B2, EEF1D, EEF1G, EFEMP2, EFNB1, EGFR, EHHADH, EIF2S2, EIF3H, EIF3J, EIF3K, EIF4EBP1, EIF4EBP2, EIF4G1, ELFN1, EML3, EMX2, ENG, ENHO, ENPEP, ENPP1, ENTPD1, EPAS1, EPHA2, EPN2, EPS8, ERBIN, ERI3, ETFA, ETFBKMT, ETNPPL, EVC, EXOSC2, EXOSC3, EXOSC9, EYA1, EZR, F11R, FABP7, FADS2, FAM107A, FBXL7, FBXW4, FCGRT, FCHSD2, FER, FGD5, FGD6, FGF1, FGF2, FGFR1, FGFR3, FGGY, FGR, FIBIN, FMNL3, FOXN3, FOXO4, FREM2, FRMD8, FTH1, FTL, FYB1, FYCO1, FYN, FZD4, FZD8, GAB2, GALNT12, GALNT15, GALNT2, GATA2, GCNT2, GDF11, GEMIN2, GGT5, GIMAP2, GJB6, GKAP1, GLUD2, GLUL, GMNN, GNAI2, GNG11, GOLIM4, GPNMB, GPR143, GPR146, GPR37L1, GPRC5C, GPT, GPX7, GRAMD1C, GRP, GSTM5, GUK1, GXYLT1, GYPC, H1-0, H2AZ2, H2BC5, HACD4, HACL2, HADHB, HAUS4, HCLS1, HDAC11, HEG1, HERC5, HFE, HHEX, HHIPL1, HIPK2, HIRA, HKDC1, HLA-DMB, HLA-E, HLA-F, HMGN3, HMGN5, HNMT, HOMER3, HS1BP3, HSD17B11, HSDL2, HTRA1, HYAL2, IFI27, IGDCC3, IGF2, IL16, IL17RB, IL17RD, IRAK4, IRF8, ISM1, ITGA4, ITGA8, ITIH2, ITM2C, ITPR3, ITSN1, IVD, JADE3, JOSD2, JUP, KANK1, KANK2, KANSL1L, KAT2B, KCNMB1, KDM1B, KDM5A, KEL, KGD4, KIF16B, KIF1C, KIF20B, KIF26B, KLF2, KLRC3, L3HYPDH, LAMA4, LAMB2, LAT2, LBH, LDHD, LGALS3, LGALS9, LHFPL3, LHX2, LIMA1, LIMS2, LINGO3, LIPE, LLGL1, LPP, LRAT, LRIG1, LRP1, LRP10, LRP3, LRRC8A, LST1, LTBR, LY86, LYN, LYPD6, LYVE1, MAN2B1, MAOA, MAP3K1, MAP3K11, MAP4, MAP4K4, MAP7D3, MAPK4, MAPKAPK3, MAPRE1, MATN3, MBP, MCC, MCCC2, MCF2L2, MCM7, MDFIC, MERTK, METTL8, MFGE8, MGST2, MID1, MID2, MITD1, MLC1, MMAA, MMD2, MMP2, MMP28, MMRN2, MOBP, MRC2, MRGPRF, MRPS14, MSH2, MSH6, MSN, MT-ATP6, MT-ATP8, MT-CO1, MT-CO2, MT-CYB, MT-ND1, MT-ND2, MT-ND4, MT-ND4L, MT-ND5, MT-ND6, MTAP, MTMR3, MTSS2, MTURN, MUSTN1, MYH14, MYO15B, MYO1C, MYOM1, MYORG, MYOZ1, NANOS1, NAP1L4, NCBP2, NCF2, NDRG1, NDRG2, NDST1, NDUFS7, NECTIN2, NEDD4, NES, NFAM1, NFIA, NHERF1, NIBAN2, NINJ1, NINJ2, NMI, NOP53, NOS3, NOTCH2, NPFFR1, NR2E1, NRARP, NRIP2, NRROS, NSA2, NT5E, NTN1, NTRK2, NUDT1, NUDT16, NWD1, NXN, OLFM2, OLIG1, OLIG2, OPLAH, OSBPL11, OTX1, P2RY13, P3H2, P3H4, PABPC1L, PACSIN3, PADI2, PAIP2B, PAK4, PAOX, PARD6G, PATZ1, PAX6, PBX3, PBXIP1, PCCA, PCDH12, PCDHGA12, PCDHGA3, PCDHGC3, PCTP, PDE5A, PDGFB, PDGFRL, PDK4, PDLIM5, PEX11A, PEX11G, PHACTR3, PHETA1, PHGDH, PHKA1, PHYH, PI16, PIH1D1, PIK3AP1, PITPNC1, PKN1, PLCG2, PLEKHB1, PLEKHM2, PLEKHO2, PLOD3, PLSCR3, PLSCR4, PLTP, PNPLA4, POFUT3, POGLUT3, POMT2, PON2, POU3F2, POU3F3, POU3F4, PPARA, PPARD, PPP1R14B, PPP1R1C, PPP1R3C, PPP1R3D, PPP1R3G, PRDX6, PRIM2, PRKCSH, PRKG2, PRMT2, PROCR, PRR5, PRTG, PRX, PSAT1, PSD2, PTAFR, PTGDS, PTGR2, PTN, PTPRZ1, PTTG1IP, PUS10, PXMP4, PYGM, QPRT, RAB13, RAB29, RAB31, RAD51B, RAI14, RALGAPA2, RAMP2, RANBP17, RANBP3L, RAPGEF3, RBBP8, RBMS2, RBP1, RCL1, RENBP, RETSAT, RFLNB, RGMA, RGN, RGPD2, RGS10, RGS20, RGS3, RHOBTB3, RHOJ, RHOQ, RILP, RIN2, RNASE6, RND2, RNPEPL1, ROBO3, ROBO4, ROPN1B, RPL10A, RPL11, RPL12, RPL13, RPL13A, RPL19, RPL21, RPL23A, RPL24, RPL27, RPL27A, RPL28, RPL3, RPL32, RPL36A, RPL37, RPL37A, RPL4, RPL41, RPL6, RPL7, RPL8, RPLP1, RPLP2, RPS10, RPS11, RPS12, RPS13, RPS15, RPS15A, RPS16, RPS17, RPS18, RPS20, RPS25, RPS27, RPS27A, RPS29, RPS3A, RPS6, RPS6KA1, RPS9, RRS1, RUBCN, RXRG, S100A1, S100A11, S100A16, S100B, S1PR1, SAMD4A, SAMD9, SAPCD2, SARDH, SASH3, SBF1, SCARF1, SCN5A, SCN7A, SDC3, SEC14L1, SELENBP1, SELENOK, SEMA3G, SEMA5A, SEPHS1, SEPTIN2, SEPTIN4, SEPTIN9, SERP1, SERPINB6, SETD7, SFXN5, SH3BP2, SH3PXD2A, SHE, SHMT2, SHPK, SHROOM1, SIGLEC10, SIGLEC8, SIPA1, SKI, SLC10A4, SLC12A4, SLC13A5, SLC15A2, SLC15A3, SLC16A2, SLC16A9, SLC18B1, SLC1A2, SLC25A18, SLC25A20, SLC25A33, SLC25A51, SLC25A53, SLC27A1, SLC2A1, SLC2A4, SLC30A10, SLC35C1, SLC41A1, SLC44A2, SLC46A1, SLC52A3, SLC7A10, SLC7A5, SLCO2A1, SMAD4, SNTA1, SNX22, SNX5, SNX7, SOX13, SOX18, SOX21, SOX8, SOX9, SPACA6, SPDL1, SPRY4, SRCAP, SREBF1, SRI, STARD5, STOM, STOX1, SULT1C4, SVIL, TAB1, TAC3, TAF1B, TAOK3, TAP1, TAPBPL, TBC1D10A, TBC1D14, TBC1D17, TBC1D9B, TBCCD1, TBXAS1, TCN2, TEAD2, TEX15, TFDP1, TGFA, TGFB1, TGFB2, TGFB3, THBS4, TIMP3, TINAGL1, TLCD1, TLR3, TMED1, TMEM176B, TMPRSS5, TMT1A, TNFSF12, TNFSF13, TNIK, TNR, TNRC18, TNS1, TNS3, TONSL, TP53BP2, TP53INP2, TPT1, TREM2, TRIM14, TRIM38, TRIM41, TRIM67, TRIOBP, TRIP6, TRPC3, TRPS1, TSC22D4, TSHZ1, TSPAN12, TSPAN4, TSPAN6, TSPAN9, TTC12, TTLL11, TTPA, UBA7, UBXN6, ULK2, UNC5B, UNG, USF2, USP40, UTRN, UVRAG, VANGL2, VASH1, VASP, VCAN, VEGFB, VPS37B, VSIG10, VSIR, VSTM4, VWA1, WDR76, WIF1, WNT7A, WWOX, WWTR1, XPO5, XRRA1, YAP1, YBX1, YIF1A, ZBTB37, ZCRB1, ZHX3, ZIC2, ZNF185, ZNF385A, ZNF423, ZNF599, ZNF609, ZNRF3

Column: media-4.xlsx-Up-regulated-428_common_elements_in_BP_and_SZ
Genes (425): AAAS, AARS2, AASS, ABCA2, ABCC9, ABCD4, ACAD10, ACAD11, ACKR3, ACP6, ACSF3, ACTL6A, ACY1, ADA, ADAMTS17, ADH1B, ADH5, ADSS1, AFG1L, AGAP5, AKAP3, ALDH18A1, ALDH3A2, ALG8, ALOX5, ANGEL1, ANXA3, AOC3, AP3B1, APLF, APPL2, ARHGAP22, ARHGEF10, ARHGEF18, ARID2, ASPRV1, ATF7IP, ATPSCKMT, ATRIP, AURKA, AVEN, BACE2, BAZ1A, BBS4, BCCIP, BCDIN3D, BMP8B, BRD7, BTN3A2, C1QA, C1QB, C1QTNF6, C5, C7, CAD, CARD10, CARD16, CASP3, CASP6, CBLB, CCDC14, CCDC146, CCDC18, CCDC66, CCDC80, CCNA2, CDH23, CDK19, CDK4, CDK6, CECR2, CEMIP, CEP162, CEP250, CEP72, CEP83, CFAP144, CFAP70, CFB, CFH, CFI, CHRM5, CHST10, CLDN1, CLEC2D, CLIC5, CNTRL, COA4, COL11A1, COL1A1, COLEC12, COQ5, COQ9, CPOX, CPT2, CRB2, CRELD2, CRYGS, CSAD, CTBP2, CTNND1, CTNS, CTPS2, CTU1, CUBN, CXCL12, CYB5R5, CYBC1, CYP4F3, DACH1, DARS2, DAXX, DBF4B, DDX17, DDX31, DDX3Y, DDX60, DELE1, DERA, DHODH, DLG5, DLST, DNA2, DNAH17, DNAH7, DNALI1, DNM2, DNMT3A, DPF2, DPF3, DPP9, DPY19L2, DPYSL5, DST, DTX4, DUS2, DUSP18, DYSF, EDA, EFHB, EGLN3, EIF1AY, ENTR1, EPHB3, ERC1, ERCC8, ERI1, EXPH5, FAAP100, FANCE, FBXO4, FDXR, FGD2, FHL5, FKBP15, FLNB, FLT3LG, FLT4, FMO2, FN1, FOXF2, FRZB, FTSJ3, FZD5, FZD7, GAB3, GANC, GBGT1, GDPD2, GEMIN5, GGACT, GJA5, GNPTG, GPCPD1, GPR161, GSTM3, H2BC21, HEMK2, HEY2, HIP1, HK2, HOOK2, IFT27, IGF1R, IGFN1, IKBKB, IL18BP, IL33, INO80E, INPP5D, INTS3, INTS8, INTS9, INTU, KATNA1, KCNE5, KCNJ8, KDM3A, KIF13A, KIF6, KIF7, KLHL21, KREMEN1, LAMA2, LAMC1, LARP7, LILRB1, LLGL2, LMNB2, LY75, LZTS2, MACF1, MAML1, MAU2, MAX, MBOAT1, MCEE, MCM2, MCM5, MCM8, MECOM, MED1, MED13, MED20, MED7, METAP1D, METTL16, METTL4, MGME1, MGMT, MLH3, MLYCD, MMP14, MNS1, MOCS1, MON1A, MPHOSPH9, MRI1, MRM1, MRPL13, MSRB1, MTG1, MTRF1, MYCBP, MYD88, MYO1F, NAGA, NAGK, NASP, NCBP1, NCKAP5L, NEDD1, NEK3, NEK9, NFATC3, NID2, NIT1, NKAPL, NLGN4Y, NME9, NPC2, NPHP1, NPRL3, NRL, NSD1, NT5C2, NUDT8, NUMA1, NUP160, NUP35, NVL, OFD1, OMA1, OMD, P2RX7, PAN2, PARD3B, PARP12, PCDHB15, PCSK5, PDE6B, PENK, PEX2, PFAS, PHF10, PHF2, PHF8, PHKG1, PIAS4, PIBF1, PIK3CA, PIWIL4, PLA2R1, PLGRKT, POLD3, POLD4, POLDIP3, POLR3D, PPIC, PRIMA1, PRIMPOL, PRKCH, PRKD1, PROCA1, PROM1, PRSS12, PSKH1, PSME1, PTCD3, PTCH1, PTK7, PYROXD2, RAB7B, RBPMS2, RFX2, RIMS1, RLBP1, RPH3AL, RPIA, RPS4Y1, RREB1, RTTN, RUVBL1, RYR3, SCN11A, SF3B1, SFTPC, SHLD1, SHROOM2, SIDT2, SINHCAF, SLC13A3, SLC13A4, SLC14A1, SLC16A1, SLC22A5, SLC29A3, SLC35A4, SLC35D2, SLC40A1, SLC47A2, SLC4A2, SLC5A11, SLC9A3, SLC9A9, SLX1B, SMARCAL1, SMC6, SMG9, SMOC2, SNAPIN, SNRNP48, SOD3, SORCS2, SPAG16, SPATA6L, SPG11, SPICE1, SPOUT1, ST3GAL4, ST6GALNAC1, ST6GALNAC2, ST8SIA6, STBD1, STK17B, STK33, STYXL1, SUCLG2, SULT1A4, SUPT20H, SYNE1, SYNE2, SYNE3, TANC1, TASOR, TAX1BP3, TCF7, TEP1, TEPSIN, TFB1M, THAP9, TIRAP, TMC1, TMEM131L, TMEM63A, TMEM79, TMEM80, TMPRSS3, TOB2, TPR, TRAPPC10, TRAPPC8, TRIM21, TRIP4, TRRAP, TTF2, TULP3, TUT4, TWNK, UAP1L1, UNC13C, UNK, USP18, USP21, USP9Y, UTP20, UTY, VANGL1, VEGFA, VEGFC, VRK2, WDR5B, WWC1, WWC3, ZBTB12, ZFHX2, ZFYVE26, ZNF141, ZNF366, ZNF404, ZNF445, ZNF469, ZNF473, ZNF558, ZNF785

Column: media-4.xlsx-Up-regulated-1150_common_elements_in_MD_and_SZ
Genes (1140): A1BG, AAR2, ABCA7, ABCB6, ABCB8, ABCD1, ABHD12, ABHD8, ABTB1, ACADVL, ACBD4, ACOT8, ACTB, ACTL6B, ADAMTS9, ADAP1, ADCK5, ADCY5, ADISSP, ADM, ADRA1D, ADRA2B, AGAP2, AGAP4, AGAP6, AGPAT2, AIP, AK8, AKR7L, AKT1, ALKBH7, AMDHD2, AMER1, AMPD2, ANAPC11, ANGPTL4, ANKRD13B, ANKRD13D, ANKRD23, ANKRD24, ANTKMT, ANXA1, AP1B1, AP1G2, AP2S1, AP4B1, AP5Z1, APBA3, APC2, ARFGAP1, ARHGAP33, ARHGAP4, ARHGEF10L, ARHGEF4, ARL2, ART3, ASB2, ASGR1, ASIC2, ASIC3, ATAD3A, ATAD3B, ATAD3C, ATAT1, ATF4, ATF7IP2, ATG2A, ATG4D, ATG9B, ATP5F1D, ATP5MC2, ATP6V1E2, ATXN7L3, AUP1, AURKAIP1, B3GALT6, B3GAT3, B4GALNT4, B4GALT7, BAD, BAIAP2, BAIAP3, BAK1, BAP1, BATF3, BAX, BBC3, BCAT2, BCL6, BCL7A, BCL7C, BCR, BDH1, BEGAIN, BICRA, BID, BIN3, BLOC1S1, BLOC1S3, BMP2, BMP8A, BOLA1, BOLA3, BRAT1, BRF1, BRMS1, BRSK1, BSPRY, BTBD2, BUD23, C1R, C1S, CABIN1, CABP1, CACNA1A, CACNA1H, CACNB3, CALB2, CALHM5, CAMK2A, CAMK2N2, CAMKK2, CAMSAP3, CARM1, CARMIL2, CASP4, CASTOR2, CATSPERZ, CC2D1A, CCDC120, CCDC13, CCDC78, CCDC88B, CCDC88C, CCHCR1, CCM2, CCNB1IP1, CD14, CD2BP2, CD300A, CDC34, CDH3, CDH6, CDK10, CDK11A, CDK16, CDK3, CDK9, CDKN2D, CEBPB, CELF3, CELSR3, CENPV, CENPX, CEP131, CEP164, CES3, CFAP126, CFAP157, CFAP221, CFAP410, CFAP45, CFAP52, CFAP73, CHCHD1, CHD5, CHKB, CHST1, CHST12, CHST2, CHST3, CHST8, CHTF18, CIAO2B, CIAO3, CIB1, CIB2, CIC, CISD3, CLEC11A, CLEC18B, CNBD2, CNIH2, CNN1, CNNM4, CNOT12, COA3, COA5, COA8, COASY, COL11A2, COL16A1, COL6A1, COL7A1, COLQ, COMTD1, COPRS, COQ3, COQ4, COQ8B, CORO1A, CORO6, COX14, COX17, COX20, COX6A1, COX7A1, COX7A2, COX7C, COX8A, COXFA4, COXFA4L2, CPLX2, CPLX3, CPT1B, CPTP, CRABP1, CRISPLD2, CRTC1, CRY2, CSNK1G2, CTBP1, CTDNEP1, CTR9, CUL7, CXXC1, CYP2D7, CYS1, CYTH4, D2HGDH, DAB2IP, DAGLB, DALRD3, DAZAP1, DCAKD, DCTPP1, DCXR, DDN, DDRGK1, DDX49, DEAF1, DECR2, DEF6, DEF8, DENND2B, DENND6B, DES, DGAT1, DGAT2, DGCR6, DGKA, DGKQ, DGKZ, DHRS13, DHRS3, DHRS4L2, DHX37, DHX58, DIS3L2, DLG4, DLGAP3, DLGAP4, DLL3, DMAP1, DMTN, DNAAF5, DNAH14, DNMBP, DNPH1, DONSON, DOT1L, DPF1, DPP7, DPYSL4, DRC4, DUS1L, DUSP26, DXO, DYRK1B, E4F1, ECE2, ECHDC3, ECHS1, ECSIT, EDC4, EEFSEC, EGLN2, EHMT2, ELAC2, ELFN2, ELK1, ELL, ELMOD3, EMX1, ENKD1, EPHA8, EPOP, EPOR, ERAL1, ERCC2, ERCC5, ERFE, ESRRA, ETNK2, EVL, EXD3, EXOSC5, F12, F13A1, FAAH2, FABP6, FADD, FADS3, FAM110A, FAM20C, FAM3A, FAM89B, FASTK, FASTKD1, FBL, FBXL12, FBXL15, FBXL16, FBXL18, FBXL19, FBXL6, FBXL8, FBXO17, FBXW5, FCSK, FERMT3, FGD1, FGF22, FHDC1, FHL3, FIGNL2, FJX1, FKBP1B, FKBP8, FLNC, FLYWCH1, FMC1, FOXRED1, FPGS, FRS3, GAA, GADD45G, GAK, GALNT14, GALNT16, GALNT8, GALR1, GAPDH, GATAD2A, GCAT, GCHFR, GCK, GCNA, GDPD5, GEMIN7, GEN1, GET4, GFER, GFPT2, GGT7, GHDC, GIT1, GLB1L3, GLRX5, GMFG, GMPPB, GNAS, GNB2, GNB3, GNG5, GNRH1, GP1BB, GPAT2, GPC1, GPSM1, GRAMD2A, GRIK5, GRIP2, GRM4, GTF3A, GTF3C1, GTF3C6, GTPBP1, H1-10, H2AX, HAS1, HAUS5, HCN3, HDAC4, HDAC7, HEXIM2, HIC2, HIF3A, HILPDA, HINFP, HINT2, HMGB2, HPS1, HPS6, HRAS, HRH3, HS3ST4, HS6ST1, HSF1, HSPBP1, HYI, IDUA, IFITM2, IFITM3, IGFBP2, IGFBPL1, IL11RA, IL27RA, IMMP1L, ING5, INHA, INPP5B, INPP5E, INPP5K, INSM1, INTS11, IQCE, IQSEC1, IQSEC3, IRF3, ISG15, ISYNA1, ITGAE, ITGB4, ITPA, ITPKA, JAG2, JMJD6, JMJD7, JMJD8, JPH3, JPH4, JTB, KANSL3, KAT2A, KAT8, KATNAL2, KAZALD1, KCNAB2, KCNAB3, KCNH3, KCNH4, KCNJ11, KCNJ12, KCNJ4, KCNK12, KCNK6, KCNN1, KCNQ4, KIF12, KIF19, KIF24, KIFC2, KLF16, KLHDC8B, KLHDC9, KLHL17, KMT2A, KMT2B, KMT2D, KMT5C, KPTN, KRT10, KSR1, KY, LAMA5, LAMTOR4, LAT, LGALS1, LIG1, LIMK1, LIMK2, LMBR1L, LONP1, LOXL1, LOXL2, LRRC24, LRRC46, LSM10, LSM2, LSM5, LSM6, LSM7, LSS, LTBP4, LTK, LTO1, LUC7L, LUC7L2, LUC7L3, LY6H, LYPLA2, MAD2L2, MADCAM1, MAEL, MAGOHB, MAMSTR, MAN2C1, MAP1LC3A, MAP2K2, MAP2K7, MAP3K14, MAP3K3, MAP3K6, MAP3K8, MAPK11, MAPK15, MAPK7, MAPK8IP1, MAPK8IP2, MARK4, MAST1, MAST2, MATK, MBLAC1, MC1R, MCM6, MCRIP1, MCRS1, MED15, MED22, MED24, MEIS3, MEN1, MEPCE, MESP1, METTL22, METTL23, METTL5, MEX3A, MFSD12, MGARP, MGAT4B, MGAT5B, MIB2, MICALL2, MICOS10, MICOS13, MIEF2, MIEN1, MIF, MIIP, MKNK2, MLLT1, MLST8, MLXIPL, MMP24, MNMIP1, MOK, MPG, MPO, MRGBP, MRM3, MRPL12, MRPL14, MRPL16, MRPL22, MRPL23, MRPL27, MRPL28, MRPL34, MRPL38, MRPL43, MRPL54, MRPL55, MRPL57, MRPS11, MRPS12, MRPS15, MRPS2, MRPS21, MRPS24, MRPS25, MRPS26, MRPS34, MSH5, MSRB2, MST1, MT1G, MT1M, MT1X, MTBP, MTERF2, MTFP1, MTG2, MTLN, MTX1, MUC1, MXD3, MYH3, MYH7B, MYL5, MYL6B, MYLK3, MYO15A, MZF1, MZT2A, MZT2B, NAA10, NAA60, NAB2, NABP2, NADK, NANOS3, NAPRT, NARF, NAT14, NAT9, NAXD, NCAPH2, NCS1, NDOR1, NDUFA11, NDUFA2, NDUFA3, NDUFA7, NDUFB2, NDUFC1, NECAB2, NEIL1, NEK5, NEK8, NELFA, NELFB, NELFCD, NEURL1, NF2, NFKBIE, NLE1, NLRP1, NLRP3, NME2, NMNAT3, NOD1, NOL12, NOP10, NOP2, NOXA1, NPEPL1, NPPA, NQO2, NR1H3, NR2F6, NR6A1, NRXN2, NSMF, NSUN5, NT5M, NTAN1, NTMT1, NTSR1, NUDT16L1, NUDT17, NUDT19, NUPR1, NXF1, OBSCN, OBSL1, OGT, ORAI3, OVGP1, P2RX2, P2RX6, P2RY11, P3H1, P4HTM, PABPN1, PACSIN1, PAFAH1B3, PAK6, PAM16, PANX2, PARD6A, PARK7, PARP3, PARP6, PARVG, PASK, PAXIP1, PAXX, PBX4, PCGF1, PCSK1N, PCYT1B, PCYT2, PDCD5, PDLIM7, PDPN, PDXK, PDXP, PDZD4, PET117, PGAM2, PGGHG, PGP, PHF1, PHKA2, PHLDA3, PIAS3, PIDD1, PIGQ, PIK3R2, PILRB, PIN1, PINLYP, PIP5K1C, PIP5KL1, PITPNM1, PKD1, PKD2L1, PKDCC, PLA2G15, PLA2G4B, PLA2G6, PLAAT1, PLCB2, PLEC, PLEKHF1, PLEKHG2, PLEKHO1, PLK5, PLPP5, PLPPR2, PLPPR3, PMM1, PMM2, PNCK, PNKP, PNMT, PNPLA2, POLA2, POLB, POLE, POLL, POLR2J, POLR2L, POLR3H, POLR3K, POLRMT, PPARG, PPFIA3, PPM1F, PPM1N, PPP1R10, PPP1R13L, PPP1R16A, PPP1R16B, PPP1R18, PPP1R1A, PPP1R35, PPP1R3B, PPP1R9B, PPP2R1A, PPP2R5B, PPP4C, PPP6R1, PPT2, PRAM1, PRKAR1B, PRKCZ, PRMT1, PRMT7, PRPF18, PRPF3, PRPF31, PRPF39, PRPF40A, PRPF40B, PRPF6, PRPF8, PRR4, PRR7, PRSS53, PRXL2B, PSD, PSD4, PSMB10, PSME2, PTCD1, PTGES, PTGES2, PTP4A3, PTPA, PTPN18, PTPRU, PTRH1, PTRHD1, PUSL1, PYCARD, PYCR3, PYDC1, PYGL, PYGO2, QTRT1, RAB20, RAB26, RAB43, RAC3, RAD51C, RAD51D, RAD9A, RAF1, RANGRF, RAP1GAP2, RARRES2, RASA3, RASD1, RASGRP2, RBM10, RBM42, RCE1, RCN3, RCOR2, RDH13, REC8, REEP6, RELA, REXO1, RGS11, RGS14, RGS8, RGS9, RHBDD3, RHBDF1, RHBDL1, RHBDL3, RHOT2, RHPN1, RIMS4, RITA1, RMI2, RNASEH2A, RNF112, RNF113A, RNF212, RNF31, ROMO1, ROR2, RPL14, RPL22L1, RPL35A, RPL39L, RPP21, RPS26, RPTOR, RPUSD1, RPUSD2, RRP7A, RSKR, RTEL1, RTN2, RUNX1, RUVBL2, S100A6, S100PBP, S1PR3, SAC3D1, SAMD1, SAMD14, SARM1, SARS2, SART1, SAT2, SAXO4, SCNN1D, SCYL1, SDHAF2, SDS, SELENOM, SEMA3F, SEMA5B, SEMA6C, SEPTIN5, SERGEF, SERPINA3, SERPING1, SESN2, SETD1A, SETD4, SETD5, SETMAR, SF3A2, SF3B2, SFMBT1, SFXN2, SGSM2, SGSM3, SH2B1, SH3GL1, SH3RF3, SHANK3, SHC1, SHMT1, SIRT6, SIVA1, SLC10A3, SLC11A1, SLC16A3, SLC16A8, SLC22A4, SLC25A10, SLC25A22, SLC25A23, SLC25A35, SLC25A39, SLC25A42, SLC25A43, SLC25A6, SLC26A9, SLC27A3, SLC27A5, SLC2A5, SLC2A8, SLC35E4, SLC39A13, SLC39A4, SLC43A1, SLC43A2, SLC4A5, SLC52A2, SLC6A6, SLC6A8, SLC75A1, SLC7A2, SLC7A3, SLC9A5, SLCO4A1, SMARCD1, SMARCD3, SMDT1, SMG5, SMG6, SMUG1, SMYD4, SNAPC4, SNCB, SNED1, SNRNP40, SNRNP70, SNRPA, SNRPB, SNRPB2, SNRPC, SNRPD1, SNRPD2, SNRPD3, SNRPE, SNRPF, SNRPG, SNRPN, SNX21, SOHLH1, SOHLH2, SOX12, SOX15, SPACA9, SPAG17, SPAG5, SPAG8, SPATC1L, SPEF1, SPEG, SPG7, SPHK2, SPIRE2, SPNS1, SPPL2B, SPTAN1, SPTB, SPTBN2, SPTBN4, SPTBN5, SRA1, SRC, SRF, SSNA1, ST3GAL2, ST3GAL3, ST6GALNAC6, ST8SIA2, STAP2, STARD10, STK10, STMN3, STX10, STX1A, STX2, STX4, STXBP2, SULF2, SULT1A3, SUPV3L1, SURF1, SYCE1, SYNGR3, SYT3, TADA3, TAF10, TAF1D, TAF6, TAOK2, TBC1D3C, TBC1D3L, TBCE, TBKBP1, TCEA2, TCTN1, TECPR1, TEKT2, TFAP4, TFR2, TGFBR3L, TIMM44, TIMP1, TKT, TLCD3B, TLE2, TLE3, TLE5, TMEM132E, TMEM161A, TMEM175, TMEM250, TMEM59L, TMEM86B, TMEM8B, TMIE, TMSB15B, TNFAIP2, TNFRSF10B, TNIP1, TNK2, TOGARAM2, TP53I3, TPCN2, TPM2, TPST1, TRAF3IP2, TRAF5, TRAF7, TRAPPC5, TRIM28, TRIM54, TRIM71, TRIM8, TRMT112, TRMT2A, TRNAU1AP, TRPM2, TRPV3, TSEN34, TSKU, TSSC4, TSTD1, TTBK1, TTC28, TTLL12, TTLL3, TTLL9, TUBG2, TUT1, TWF2, TXNIP, TXNL4A, TXNL4B, TYSND1, UBAC2, UCN, UIMC1, ULK1, UNC119, UNC13D, UPP2, UQCC2, UQCC3, UQCC5, UQCR10, UQCR11, UQCRQ, USP4, UXT, VASN, VAV2, VILL, VIPR2, VPS33B, VPS54, VPS9D1, WASHC1, WBP2, WDR13, WDR18, WDR24, WDR45, WDR5, WDR6, WDR74, WDR90, WFDC2, WHR1, WNK2, WNT10B, WNT3, WNT4, WNT9A, XAB2, YDJC, YJEFN3, YPEL3, ZBTB46, ZBTB48, ZC3H8, ZCCHC4, ZDHHC12, ZFP41, ZFPM1, ZFYVE1, ZFYVE28, ZGLP1, ZMIZ2, ZNF304, ZNF337, ZNF512B, ZNF589, ZNF668, ZNF703, ZNF749, ZNHIT1, ZRSR2, ZSWIM7
